Paper: PMC6424900
Gene lists read by software from the paper's tables and supplementary files (Rummagene). Names were converted to human gene symbols, whatever the organism studied; row order is not kept.

Column: fgene-10-00209.nxml--Gene
Caption: network using STRING analysis. The 35 DEGs can be treated as “real” hub genes (**Table 3**)  Description of 6 hub gene in the Cytokine-cytokine receptor interaction pathwayIL18RAPIL6RCCR1PPBPIL1BIL1R1
Genes (6): CCR1, IL18RAP, IL1B, IL1R1, IL6R, PPBP
